Paper: PMC8935608
Source: Rummagene, which extracts columns of genes from supplementary tables. Genes are given as human symbols even where the study used another organism, and not in the table's order.

Column: 41392_2022_Article_932.nxml--MSC-secreted_ligands
Caption: recent studies about the intercellular activities mediated by the wide set of chemotaxis (Table **3**)  The chemotactic axis involved in MSC-mediated efficacyCCR2CCR5CCR1/5CCR6CCR7CXCR2CXCR1/2CXCR4CXCR6CX3CR1
Genes (9): CCL2, CCL20, CCL21, CCL5, CX3CL1, CXCL1, CXCL12, CXCL16, CXCL8

Column: 41392_2022_Article_932.nxml--Receptors
Genes (8): CCR2, CCR5, CCR6, CCR7, CX3CR1, CXCR2, CXCR4, CXCR6
